Gene lists read by software from the paper's tables and supplementary files (Rummagene). Names were converted to human gene symbols, whatever the organism studied; row order is not kept.

Genes (251): DYNC1LI1 BACE1 SKA2 PARP6 TMEM132A RIC3 PHC2 FKBP3 MID1IP1 CADM1 BAZ2B ATP6V0E2 TP53BP1 PARP1 BAG6 SMARCA4 TMEM38B YWHAH TMX4 CBFA2T2 YPEL1 GET1 LBH MXI1 PEG10 HDAC2 CAMK2B DPYSL3 LIMD2 STMN1 PEA15 ZNF738 NCAM1 DAAM1 KIF3A PIP4P2 AMN1 RAB3A ROGDI STMN3 UGCG APLP1 ATP6V1B2 TLE3 STX3 MEGF9 SH3BGRL3 CRMP1 DOC2B MAP4K4 PPP1R14B PTMS NUDT14 RASGEF1B KIF21A MLLT11 ANK2 MARCKSL1 BEX1 CLASP2 DEK MAPK8 PODXL2 THRB DST AKAP9 TMX1 ADGRV1 ELOVL4 DTD1 TUBB4B FAM161A PTBP2 RGS16 RUFY3 CASP3 MAP1B PLPPR3 NEUROD1 EDIL3 SLC29A4 ILKAP SLC35B4 H3-3B BCL7A ATP6V0B DLL3 PDZD11 TMSB15A VBP1 USP10 BCL2L1 SIX3 GNB3 ZC2HC1A HMGA1 GADD45G OSGEP AHI1 ASCL1 DERA ZNG1A CC2D2A RTN3 PKIA RHOT1 GDAP1 TUBA1A INSR STRADB NECAP1 PCMTD2 SMARCB1 CMIP OTX2 ACTR1A SYT1 H2AC25 IMPDH1 SNAPC3 SOX4 TSPAN14 TMEM97 HRAS EVL KLHL7 KLF7 GSE1 HES6 TP53I11 CSRNP3 SRGAP3 COX20 ABCC5 NEDD4L ENO2 CENPV KIF1A ABHD14A CLK1 ATP1B2 YPEL3 SIX6 CKB ZNF83 PDE6H DHRS7 THSD7A KIF2A PRRT2 DDIT3 DCTN1 KIF1B RYBP SYT11 PTH2 CTBP2 MOAP1 PRKRA YAF2 SYP CHGA FYN DTX3 PPP1CC MAP1A GADD45A ZNF385D BRD7 CLSTN3 PALMD SVBP MAP1LC3B SECISBP2 AKR1B1 MTMR9 LPCAT1 APBB1 OCIAD2 VEZF1 NUDT16 INSM1 ZEB2 NDRG3 COX17 KDM1A PAFAH1B3 SCCPDH ACLY TPD52 COTL1 CHN1 JARID2 TTC3 HES4 PGM2L1 DLG4 TSPAN7 GAP43 SCAMP1 JPT1 NKIRAS2 ATG4D BASP1 MAP1LC3A CEP164 SEZ6L2 GRIPAP1 GRINA TMEM176A RORB SEC11C ATP2B1 WBP2 CHD7 UCKL1 FZD3 TMEM176B TTLL7 CXADR NRCAM TRH UCHL1 SLC39A6 ROBO2 MSI1 GLRX5 CCDC112 GNB5 NAPA DNAJC12 TUBB2B GDI1 TSPAN13 TCEAL7 RAP1GDS1 ARL4D CD200 EPB41 INA ACAP3 UBE2S BICD1 WASF3 RORA BAG1 CHRNA3 KLC1 SCG3 SLC38A1 CBFB
Column: mmc2.xlsx-Sheet1-Gene_ID
Caption: as SYP, CHGA, PGP9.5, ROBO2, ASCL1, NCAM1, ENO2, DLL3, and NEUROD1 (Figure 4H and **Tables S1**)  Table S1. 255 Unique iPNEC-Associated Genes, Related to Figure 4

Genes (247): PTBP2 FZD3 RHOT1 TSPAN7 DST KIF1A PDZD11 CHRNA3 MAP4K4 ACLY TMX4 MLLT11 CXADR BAG1 SYP ZEB2 DTD1 AKR1B1 ZNF738 ACAP3 SIX3 BACE1 CBFA2T2 APLP1 ASCL1 HMGA1 OSGEP SKA2 NUDT16 DNAJC12 ANK2 SLC29A4 MAP1LC3A CTBP2 CMIP TCEAL7 WBP2 C14orf132 PPP1CC BCL2L1 MAP1LC3B THSD7A TP53BP1 HRAS GADD45A PTH2 BCL7A STRADB DPYSL3 CLASP2 NCAM1 TPD52 GDI1 COX20 DCTN1 SLC39A6 DLG4 TRH UGCG KLHL7 GRIPAP1 CHD7 SMARCB1 SNAPC3 JPT1 DLL3 RTN3 CENPV SIX6 UBE2S EPB41 JARID2 USP10 GDAP1 GNB3 CC2D2A PGM2L1 CKB BRD7 BAZ2B YAF2 CLK1 FYN ATP6V1B2 GAP43 SECISBP2 PODXL2 ABHD14A CRMP1 CSRNP3 NDRG3 DOC2B RAP1GDS1 ACTR1A ZC2HC1A NKIRAS2 TMX1 DYNC1LI1 YPEL3 ATP6V0E2 DAAM1 ATP2B1 RAB3A TTC3 VEZF1 RYBP TMEM38B DEK NRCAM ADGRV1 PARP6 SYT11 TMEM176A TSPAN13 PCMTD2 SOX4 GLRX5 TMEM132A ATP6V0B RIC3 LBH TTLL7 TLE3 CEP164 RORA TMEM97 SYT1 SCCPDH NECAP1 GRINA SCG3 PTMS MEGF9 PPP1R14B MAPK8 RUFY3 TP53I11 TSPAN14 ILKAP ELOVL4 KIF2A CBFB SEC11C NAPA AKAP9 SLC38A1 GNB5 YPEL1 BICD1 INA PKIA CAMK2B SEZ6L2 WASF3 COTL1 HES6 GSE1 ATG4D MTMR9 KLF7 SLC35B4 ZNG1A INSR ZNF385D NEDD4L FKBP3 UCKL1 KIF21A KIF3A SCAMP1 MAP1A CASP3 IMPDH1 PAFAH1B3 ZNF83 TUBA1A ENO2 APBB1 TMEM176B KDM1A MARCKSL1 BASP1 KIF1B TUBB2B LIMD2 FAM161A NUDT14 AHI1 SRGAP3 CLSTN3 DHRS7 PRRT2 CD200 THRB KLC1 GADD45G INSM1 MAP1B RASGEF1B CADM1 SVBP DDIT3 DTX3 EVL H3-3B GET1 ARL4D AMN1 MSI1 MXI1 STMN1 CHN1 PARP1 PHC2 CCDC112 STX3 BEX1 SH3BGRL3 YWHAH TUBB4B H2AC25 RORB TMSB15A ROGDI UCHL1 NEUROD1 PEG10 STMN3 PLPPR3 EDIL3 MID1IP1 CEP15 COX17 PALMD DERA HES4 RGS16 VBP1 ABCC5 OTX2 HDAC2 SMARCA4 ATP1B2 PRKRA OCIAD2 ROBO2 PEA15
Column: mmc2.xlsx-Sheet1-Ensembel_ID
Caption: as SYP, CHGA, PGP9.5, ROBO2, ASCL1, NCAM1, ENO2, DLL3, and NEUROD1 (Figure 4H and **Tables S1**)  Table S1. 255 Unique iPNEC-Associated Genes, Related to Figure 4

Genes (459): APOLD1 PLEKHB1 LTC4S SEMA4D VPS37A UBE2E2 ASS1 NDE1 TNPO1 CKAP2 ZAP70 ING1 CGGBP1 MAPKAPK3 ADA PARP6 AP3S1 ZBTB20 SPTAN1 ATN1 EFNB2 GNG4 CCDC80 ST3GAL4 SCARA3 TGFBI RGS3 ABRACL PLEKHA1 FADS2 HOXB2 HPCAL1 PHLDA1 TUBB6 SP100 FECH TFPI IGF2R ROBO1 SPC25 TCEAL1 TCEA2 MYLK TNFAIP2 KLHDC8B GOLIM4 SPAG9 TLE1 MYEF2 TNFSF10 CD40 RAB6A MAGED1 SP110 PON2 UNKL PSMB10 CCDC88C DEGS1 PHGDH TPST1 TFAP2A EPB41L2 MSRA CA11 PTP4A3 CDK2AP1 SLC39A13 SCARA5 MAGEH1 RBMS3 ZNF503 GATM SCOC B3GNT5 TAOK2 EXTL2 DGKA CNKSR3 CALU PRKCH MXRA7 THRA UPF1 STK17B NMT2 OAZ2 STK38 NFIA FAM114A1 LAMB2 MAP7D1 LMF2 ESRP1 TMC8 ZNF516 EPB41L4B NCALD RNF2 NELL2 PLAAT4 ANKRD36C DERL2 TENT5C GNG2 AKIRIN2 CMTM3 APOBEC3C NECTIN2 CUEDC2 SGCB TCEAL3 SOCS2 AXL ANO6 ACP2 PRXL2C S100A4 BCAR1 MFAP2 ICAM3 CDC42EP3 LAMC1 CKAP4 DCTN2 VMP1 GJB2 TP53I3 TMEM45A MAPRE2 MAML1 KIFBP TOPORS KIAA1217 LGMN SPRYD7 FZD6 CNOT11 ANKRD50 PSAT1 CLIC4 GPM6B GGT7 SPARCL1 NUDCD1 EGFL7 PTPRS PRXL2A S100B GPSM2 TRIM69 LZTS2 MAPK6 CLPTM1 HIPK2 KLHL9 CC2D2A TNKS BCL6 SERGEF NR2F2 FDXR ALDH6A1 PPM1K SESTD1 SNTB2 RHOF CBX1 TMEM185A CPOX MCOLN1 SPATS2 LMBR1L FRZB SERINC1 GALNT11 SEC23A CRELD1 TLNRD1 RCBTB2 CIP2A GTSE1 COL9A3 LMO7 BLCAP OTULINL CENPQ ARHGAP29 STK24 LTBP3 MEF2C SMARCA1 PAM CTSF SLC16A9 ID4 CORO1C SMPD1 GRAMD1A MGAT4B GPC3 PIK3R3 DENND6B SASH3 TAF9B TACC1 ICAM2 ZNF302 EAF1 PSENEN SPTSSA FMNL1 BMPR1A SMYD3 ENC1 GPX7 MAOB CERCAM POMGNT1 CNTLN GINM1 CDC42EP5 DPYSL2 SLFN5 PTPRF S100A13 BEX2 MYH10 NDN ASAP1 FGFR1 FAM89B LIMCH1 GOLT1B PXMP2 F3 GALNT12 ABCB10 LIMS2 CHPF2 TTYH3 DYNLL2 TMEM63A KIDINS220 IGSF8 PPIC LOX CNN2 GMFB SULF2 LDOC1 GUF1 BMPR2 TCF12 NRP2 HCFC1R1 GPC1 CD276 RDX CDCA4 CLASP1 PRNP MARK2 EML3 CAVIN3 SLC25A22 CYB561A3 FYTTD1 B9D2 CRTAP UBXN11 CLEC11A SERPINB9 FLNA MTURN NPW IL6ST CSK ZNF219 NTAN1 MIA3 CHST2 FUCA2 PBK RBFOX2 CD320 DEXI EXOC6 TMEM181 PJA1 ZYX CTSC SPATS2L HYAL2 TNFAIP1 TMTC4 TMSB15B TUBB2A CLDN3 TMEM54 BAMBI RARRES1 PCGF2 FBXO5 ANG VKORC1 SEMA4C XBP1 NFATC3 MFGE8 PDLIM7 ANKRD46 CCND2 LNPK CDKN1C MAP4 DHDDS SELENOM PYGB ZRSR2 CLDND1 STX12 UFSP2 PRAF2 MMP14 BIVM ARHGEF2 GATAD2B STARD3NL SIAH1 KCTD11 RCAN3 CCN1 EPM2AIP1 UPK3B TM2D2 NLRP1 RABL2A ARMCX1 PLPP3 NR4A2 DUSP5 SAMHD1 GARRE1 ACOT7 MOB2 MYCBP PLAGL1 COX7A1 DBN1 LIMA1 RAC3 LTBP4 RAB34 HSD17B8 MYO10 SPA17 RTKN PLTP CSNK2A2 IFI6 SIRT2 WSB2 PRDX4 MEIS2 CCSER2 ERBB2 IQCK PRSS12 BCAP29 PUDP IKBIP AK1 ARMCX2 AZGP1 CCDC88A CDC42EP1 GNB1 PLK2 XXYLT1 CELSR1 RFK RNF24 EMC10 RTL8C FADS1 C1QTNF4 FKBP9 PLOD1 PTPN9 QKI CDC50B ARHGAP4 DNAJB4 PI4K2B OSBPL1A QDPR RNF139 KCTD6 TMEM39B DUSP6 RDH11 PTGER4 PRCP NFIC HSBP1L1 RAB32 CD3E TOX RARA TGM2 VAMP5 EFEMP2 LRP11 PYCARD VCAN PTPN12 MICAL1 SKI ZNF358 TTLL7 MDFI NFIX EIF4EBP1 TNK2 SPON2 SH3PXD2A LIMK2 SAC3D1 KPNA2 DDX11 SLC2A3 NBPF1 MACROH2A2 CCDC24 CRISPLD1 RALB VAT1 PPP1R14A CRYM MXD3 ACAT2 SYNC NBL1 ABCD4 GOLPH3L TSPAN4 NCOA7 CCDC28B FBLN2 PXDN SLC25A4 PLPP1 AMPD2 CA8 TPBG OBSL1 INPP1 SLC35A3
Column: mmc4.xlsx-Common_genes_with_ensemle_id_an-Gene_ID
Caption: ROBO2, ASCL1, NCAM1, ENO2, DLL3, and NEUROD1 (Figure 4H and Tables S1, S2, and **S3**)  Table S3. 473 Non-overlapping Genes, Related to Figure 4List of genes for human fetal PNECs that did not overlap with iPNECs

Genes (462): OBSL1 CD40 SAC3D1 IQCK BIVM CKAP2 RDX TMEM63A CUEDC2 AMPD2 CNTLN PXMP2 RCBTB2 PRNP TACC1 TMEM181 SPATS2L CA11 UPF1 EML3 SLC16A9 MYCBP MAPK6 CD3E CNKSR3 ID4 RNF2 TGM2 QDPR SEMA4C APOBEC3C GUF1 RNF24 AZGP1 PXDN CRELD1 SMYD3 CDC42EP3 FBLN2 ICAM2 VAMP5 PTGER4 MEF2C PLAGL1 TOPORS ARHGAP4 SERPINB9 POMGNT1 PRSS12 FADS1 TFPI CYB561A3 S100A4 ZNF358 LTBP3 TCEAL3 HOXB2 DEGS1 CCDC88C CMTM3 MOB2 GOLT1B PLEKHB1 SPTAN1 FUCA2 FAAP100 MYO10 TMTC4 PSENEN LDOC1 KCTD11 PRAF2 RAC3 VPS37A RBFOX2 CLDND1 TSPAN4 PDLIM7 CORO1C DDX11 DEPP1 IGSF8 FDXR B3GNT5 CLEC11A PTPRF PIK3R3 MAP4 CLDN3 PRXL2A AKIRIN2 CCSER2 PLK2 TFAP2A MAOB ARHGAP29 NRP2 SPRYD7 EMC10 PON2 ODR4 INPP1 NCOA7 PHLDA1 S100A13 ANKRD36C PSAT1 FYTTD1 TCF12 PTPN9 OSBPL1A CDC50B EPM2AIP1 RFK SP100 RAB6A ZBTB20 GNB1 SCOC HYAL2 PUDP CNOT11 PRKCH TCEA2 LZTS2 ANKRD50 SCARA3 MTURN MXD3 ZNF302 SMARCA1 ASAP1 PHGDH CFAP119 PTPN12 CSNK2A2 CSK DUSP6 DCTN2 C6orf120 NMT2 STX12 NFATC3 CDK2AP1 STK24 RABL2A SLC25A22 GJB2 BMPR1A SCARA5 SMIM29 SLFN5 ALDH6A1 UBXN11 MCOLN1 AXL ZRSR2 LTC4S RBMS3 UBE2E2 EFNB2 MAP7D1 TGFBI GATM MAGEH1 SIRT2 ZNF219 DNAJB4 PI4K2B LIMA1 MIA3 MEIS2 ENC1 NDN RAB34 PLAAT4 NFIC KIDINS220 UFSP2 TPST1 SEC23A F3 LMBR1L DUSP5 LAMC1 PARP6 ARHGEF2 SEPTIN11 FADS2 ARMCX1 MYH10 ABCD4 FMNL1 KLHL9 OAZ2 PYCARD IFI6 CRISPLD1 TUBB6 TNPO1 KIAA1217 MAML1 AK1 SPA17 SPC25 TP53I3 DEXI CD320 LNPK CCN1 GPX7 RGS3 EGFL7 CHST2 ING1 TLNRD1 MACROH2A2 ROBO1 TAF9B PRCP SPATS2 LIMS2 C1orf21 OTULINL TTLL7 CBX1 LAMB2 MYLK GPSM2 DYNLL2 NUDCD1 ANG MXRA7 RARA GINM1 EAF1 BLCAP ST3GAL4 C2orf69 NCALD MGAT4B SPON2 ATN1 PLOD1 MAGED1 GOLIM4 KPNA2 FLNA MMP14 PAM EXOC6 TAOK2 CRYM HIPK2 BCAP29 GPM6B GNG4 EIF4EBP1 GALNT11 SEMA4D PCGF2 TMC8 FBXO5 PSMB10 SLC35A3 ESRP1 TNFAIP2 SESTD1 TMEM39B CTSF CDCA4 VAT1 TCEAL1 SERINC1 ABRACL ICAM3 LIMCH1 SLC25A4 HCFC1R1 DPYSL2 MDFI ARMCX2 KCTD6 GTSE1 ACP2 CA8 C16orf89 FRZB MSRA MARK2 SULF2 TLE1 PLEKHA1 MAPKAPK3 RCAN3 GMFB STARD3NL CKAP4 SP110 RTL8C SKI CCDC80 ZYX TMEM45A GPC1 LMF2 UNKL PPIC APOLD1 SPAG9 CCDC24 ABCB10 VMP1 CIP2A GOLPH3L RHOF CPOX TMEM185A TNFSF10 CC2D2A RALB DENND6B IKBIP NELL2 SELENOM QKI GGT7 ANKRD46 PYGB SLC2A3 C1orf198 PPM1K LMO7 CD276 XBP1 DBN1 FKBP9 THRA CDC42EP1 SOCS2 ACOT7 EPB41L4B CCND2 TPBG TMSB15B BEX2 KIFBP C1orf122 DERL2 PPP1R14A CERCAM XXYLT1 SLC39A13 TNKS MFAP2 PTPRS TNK2 CTSC TMEM54 BCAR1 FAM89B AP3S1 RARRES1 SH3PXD2A LIMK2 C1QTNF4 NECTIN2 ERBB2 ZAP70 VKORC1 HSBP1L1 FAM114A1 WSB2 NBPF1 SPARCL1 CHPF2 CLASP1 RDH11 CCDC28B CRTAP VCAN ZNF503 GPC3 EPB41L2 NFIX SASH3 SIAH1 PJA1 CENPQ GNG2 FZD6 LGMN NR4A2 COX7A1 GRAMD1A CELSR1 ANO6 NFIA C18orf32 BMPR2 MAPRE2 CLPTM1 RNF139 EFEMP2 NPW CCDC88A TTYH3 RAB32 ADA ZNF516 STK17B DGKA HPCAL1 MYEF2 BCL6 PLPP1 TUBB2A CGGBP1 TM2D2 KLHDC8B MFGE8 LOX GATAD2B IL6ST ASS1 PBK SAMHD1 STK38 DHDDS PRXL2C SERGEF PRDX4 COL9A3 LTBP4 FECH RTKN LRP11 FGFR1 BAMBI ACAT2 S100B TOX CLIC4 EXTL2 SPTSSA CALU CNN2 NLRP1 PLTP TENT5C SGCB C4orf46 CAVIN3 GARRE1 MICAL1 SMPD1 IGF2R TNFAIP1 B9D2 SYNC GALNT12 NR2F2
Column: mmc4.xlsx-Common_genes_with_ensemle_id_an-Ensembel_ID

Genes (150): CHGA ARL4D OTX2 TPD52 PKIA NCAM1 ZC2HC1A APLP1 INA MAPK8 SIX3 TRH CLASP2 TMEM97 ANK2 COTL1 ZNG1A PHC2 SYT11 RGS16 BACE1 ZEB2 TP53I11 TTC3 HDAC2 UGCG MAP1LC3A LIMD2 THSD7A TCEAL7 DHRS7 TSPAN13 DDIT3 CHD7 JPT1 AKR1B1 LPCAT1 ZNF385D DST PPP1R14B EVL RIC3 ACTR1A TUBB2B DNAJC12 CLK1 CLSTN3 HES6 SKA2 RAB3A SOX4 CKB SMARCB1 LBH ATP6V0B CHN1 AMN1 RUFY3 MSI1 SCCPDH GNB5 SEZ6L2 CSRNP3 DLG4 WASF3 TMSB15A GDI1 TMEM176A ATP6V0E2 FZD3 CENPV ELOVL4 INSM1 SRGAP3 CXADR PEA15 MAP1LC3B SCG3 PTMS CADM1 TMX4 SLC35B4 ROBO2 FYN GDAP1 BEX1 ACAP3 EDIL3 HES4 ATP2B1 APBB1 NEUROD1 KIF1A TSPAN7 KLF7 GET1 MARCKSL1 GNB3 YWHAH CRMP1 CAMK2B KIF1B RORB DLL3 MAP1B TMEM38B RTN3 AHI1 CCDC112 KIF21A YPEL1 DTD1 CBFA2T2 ASCL1 UCHL1 MAP1A STMN3 DPYSL3 MLLT11 GAP43 SLC29A4 KLC1 NECAP1 TMEM176B TUBA1A SEC11C RAP1GDS1 HMGA1 GADD45G MOAP1 ABHD14A PTBP2 ZNF738 PRRT2 SYP CD200 DOC2B PIP4P2 BICD1 FKBP3 PAFAH1B3 H3-3B STMN1 PEG10 SYT1 ENO2 PODXL2 CHRNA3 NKIRAS2 NRCAM
Column: mmc3.xlsx-combinig_new_jason_values_with-Gene_ID
Caption: CHGA, PGP9.5, ROBO2, ASCL1, NCAM1, ENO2, DLL3, and NEUROD1 (Figure 4H and Tables S1, **S2**)  Table S2. 151 Common Genes Expressed by Both Primary Human Fetal PNECs and iPNECs, Related to Figure 4

Genes (148): ELOVL4 SLC35B4 FYN CBFA2T2 PTMS KIF1B APBB1 SMARCB1 DLG4 ZNF738 ASCL1 CLSTN3 PEA15 DTD1 ABHD14A TPD52 INSM1 PRRT2 TMX4 PIP4P2 SCCPDH EVL ROBO2 AHI1 RTN3 SYP RGS16 ACTR1A TP53I11 ENO2 RORB ARL4D CHD7 RUFY3 PEG10 MAP1B PKIA PTBP2 UCHL1 CENPV CADM1 WASF3 HES4 CCDC112 KIF21A SEC11C FZD3 ZNF385D LIMD2 TMEM176B GNB5 GAP43 SRGAP3 ZNG1A GNB3 FKBP3 MAP1LC3B TTC3 KIF1A GDAP1 RAB3A MSI1 ACAP3 DOC2B TSPAN7 CEP15 SYT1 GDI1 H3-3B TCEAL7 ATP6V0E2 TUBA1A CLASP2 PHC2 NEUROD1 APLP1 TRH CD200 CXADR MAPK8 MAP1A ANK2 UGCG TSPAN13 SKA2 CHRNA3 ZC2HC1A CHN1 KLC1 THSD7A DNAJC12 NCAM1 GADD45G DDIT3 LBH TMEM38B CRMP1 BACE1 JPT1 KLF7 ZEB2 RIC3 PAFAH1B3 TMEM176A BICD1 CSRNP3 SLC29A4 STMN3 DPYSL3 PPP1R14B CAMK2B AKR1B1 COTL1 YWHAH TUBB2B BEX1 NECAP1 PODXL2 ATP6V0B YPEL1 OTX2 SYT11 MLLT11 DST SCG3 RAP1GDS1 STMN1 INA HMGA1 GET1 SOX4 AMN1 HDAC2 TMEM97 HES6 MARCKSL1 TMSB15A NKIRAS2 EDIL3 SIX3 CLK1 MAP1LC3A SEZ6L2 NRCAM DLL3 CKB DHRS7 ATP2B1
Column: mmc3.xlsx-combinig_new_jason_values_with-Ensembel_ID
Caption: CHGA, PGP9.5, ROBO2, ASCL1, NCAM1, ENO2, DLL3, and NEUROD1 (Figure 4H and Tables S1, **S2**)  Table S2. 151 Common Genes Expressed by Both Primary Human Fetal PNECs and iPNECs, Related to Figure 4

Paper: PMC7205764
